Paper: PMC3938432
Source: Rummagene, which extracts columns of genes from supplementary tables. Genes are given as human symbols even where the study used another organism, and not in the table's order.

Column: pone.0089269.s001.doc-0-Sample_ID
Caption: = 201, but found no significant difference. The alpha diversity analysis is presented in **Table S1**  Alpha diversity analysis of all the samples at 3% dissimilarity. (DOC)  Click here for additional data file
Genes (11): ATP5PF, ATP6AP1, C12orf57, C2, C3, C4A, C5, C6, C7, C9, CXXC5
